Paper: PMC11772512
Source: Rummagene, which extracts columns of genes from supplementary tables. Genes are given as human symbols even where the study used another organism, and not in the table's order.

Column: 12035_2024_Article_4336.nxml-Table_1-Targets
Genes (5): ADORA3, KL, RELT, SPARC, TNFSF12

Column: 12035_2024_4336_MOESM1_ESM.xlsx-Catalog-Tables
Genes (13): PSMD1, RPS13, RPS15, RPS16, RPS17, RPS18, RPS19, RPS20, RPS21, RPS23, RPS24, RPS25, RPS5

Column: 12035_2024_4336_MOESM1_ESM.xlsx-S6-Unnamed_2
Genes (217): ABCG2, ACP2, ACSS3, ADAMTS2, AK5, AKAP7, ALDH1A1, ANKK1, ANXA1, AP4B1, APBB2, APIP, ARHGEF17, ASAP1, ASB1, ASPDH, ATP6V1E2, AUH, BCAR1, BCAS4, BCAT1, BEAN1, BET1L, BRD7, C8B, CACNB3, CACUL1, CALHM2, CAPN12, CARS1, CATSPER2, CCDC122, CD36, CD3E, CDCA7L, CDK5R1, CFDP1, CFL2, CLEC18A, CLEC18C, CLIC4, CNTLN, COG4, COG8, CORIN, CPED1, CRB2, CTNS, CWF19L2, CYTH2, DDIAS, DGAT2, DOCK7, DPY19L1, ELAPOR1, EPHA1, ERV3-1, EVA1C, EXOSC6, FABP2, FADS2, FAM110A, FAM168A, FARP1, FBXW8, FCGRT, FHIP1B, FNBP1, FOXRED2, GAPVD1, GNA12, GPD1L, GPER1, GPR160, GRHPR, H1-7, H6PD, HOOK1, HPCAL1, HRK, HSD17B13, HSF2, HTR6, HYAL3, ICAM5, IL17RC, IL18RAP, INO80C, IRF2BPL, IWS1, JAGN1, KCNK17, KCNK7, KMO, KREMEN1, KRTCAP3, L3MBTL2, LGALS8, LIN7A, LIPN, LPAR1, LTBP4, MCM8, MED27, MEGF9, METTL18, MORC3, MORN3, MTHFSD, MTMR6, NAPRT, NDE1, NDUFA12, NFXL1, NIPSNAP3A, NKX3-1, NLE1, NMT2, NPTXR, NRG1, NT5C2, NT5M, NUDT2, NXN, ORM1, ORM2, OSGIN1, PARK7, PDPR, PFKL, PHC3, PI3, PIAS2, PIK3IP1, PITX1, PLD6, PLEKHA1, PML, PMS2, POLR1E, PPP6C, PRAM1, PSMA4, PSMD2, RAB3IP, RABEPK, RAD23B, RAPGEF3, RCN3, RELT, RHOT1, RIPK4, RNASE3, RNF166, RNF185, RPS6KA4, SACM1L, SARAF, SCN9A, SECISBP2, SEMG1, SFT2D1, SH3GLB1, SHKBP1, SIGLEC11, SIPA1, SIRT3, SLC16A6, SLC22A5, SMARCB1, SMG9, SMPDL3B, SNAP47, SNTB2, SPSB1, STK24, STK32C, STN1, STOML1, STX17, SYNJ2, TAF2, TBKBP1, TBL2, TC2N, TEC, TECPR1, TESC, TFIP11, THBS4, TMEM258, TMEM44, TMEM80, TMEM9B, TNFSF12, TNFSF13B, TNPO3, TNS1, TRNT1, TSPAN14, TTC39B, TUBGCP3, UBE2L3, UFL1, UNC45B, USP38, USP49, WARS1, WASHC3, WDR5B, ZFP30, ZNF142, ZNF354A, ZNF516, ZNF641, ZNF875, ZYX

Column: 12035_2024_4336_MOESM1_ESM.xlsx-S6-Unnamed_3
Genes (217): ABCG2, ACP2, ACSS3, ADAMTS2, AK5, AKAP7, ALDH1A1, ANKK1, ANXA1, AP4B1, APBB2, APIP, ARHGEF17, ASAP1, ASB1, ASPDH, ATP6V1E2, AUH, BCAR1, BCAS4, BCAT1, BEAN1, BET1L, BRD7, C8B, CACNB3, CACUL1, CALHM2, CAPN12, CARS1, CATSPER2, CCDC122, CD36, CD3E, CDCA7L, CDK5R1, CFDP1, CFL2, CLEC18A, CLEC18C, CLIC4, CNTLN, COG4, COG8, CORIN, CPED1, CRB2, CTNS, CWF19L2, CYTH2, DDIAS, DGAT2, DOCK7, DPY19L1, ELAPOR1, EPHA1, ERV3-1, EVA1C, EXOSC6, FABP2, FADS2, FAM110A, FAM168A, FARP1, FBXW8, FCGRT, FHIP1B, FNBP1, FOXRED2, GAPVD1, GNA12, GPD1L, GPER1, GPR160, GRHPR, H1-7, H6PD, HOOK1, HPCAL1, HRK, HSD17B13, HSF2, HTR6, HYAL3, ICAM5, IL17RC, IL18RAP, INO80C, IRF2BPL, IWS1, JAGN1, KCNK17, KCNK7, KMO, KREMEN1, KRTCAP3, L3MBTL2, LGALS8, LIN7A, LIPN, LPAR1, LTBP4, MCM8, MED27, MEGF9, MEIKIN, METTL18, MORC3, MORN3, MTHFSD, MTMR6, NAPRT, NDE1, NDUFA12, NFXL1, NIPSNAP3A, NKX3-1, NLE1, NMT2, NPTXR, NRG1, NT5C2, NT5M, NUDT2, NXN, ORM1, ORM2, OSGIN1, PARK7, PDPR, PFKL, PHC3, PI3, PIAS2, PIK3IP1, PITX1, PLD6, PLEKHA1, PML, POLR1E, PPP6C, PRAM1, PSMA4, PSMD2, RAB3IP, RABEPK, RAD23B, RAPGEF3, RCN3, RELT, RHOT1, RIPK4, RNASE3, RNF166, RNF185, RPS6KA4, SACM1L, SARAF, SCN9A, SECISBP2, SEMG1, SFT2D1, SH3GLB1, SHKBP1, SIGLEC11, SIPA1, SIRT3, SLC16A6, SLC22A5, SMARCB1, SMG9, SMPDL3B, SNAP47, SNTB2, SPSB1, STK24, STK32C, STN1, STOML1, STX17, SYNJ2, TAF2, TBKBP1, TBL2, TC2N, TEC, TECPR1, TESC, TFIP11, THBS4, TMEM258, TMEM44, TMEM80, TMEM9B, TNFSF12, TNFSF13B, TNPO3, TNS1, TRNT1, TSPAN14, TTC39B, TUBGCP3, UBE2L3, UFL1, UNC45B, USP38, USP49, WARS1, WASHC3, WDR5B, ZFP30, ZNF142, ZNF354A, ZNF516, ZNF641, ZNF875, ZYX

Column: 12035_2024_4336_MOESM1_ESM.xlsx-S15-Unnamed_2
Genes (506): AAR2, ABCC5, ABCG2, ACP2, ACSS3, ACTA2, ACTN4, ACY3, ADAMTS13, ADAMTS2, ADCY7, ADGRF3, ADGRG6, ADH5, ADPGK, ADRB1, AFAP1, AK5, AK9, AKAP11, AKAP7, ALDH1A1, ALDOC, ALG3, ANAPC4, ANKK1, ANXA1, ANXA6, AP1G1, AP4B1, AP5B1, APOLD1, ARF1, ARHGAP1, ARHGAP18, ARHGEF19, ARHGEF39, ARID4A, ARL2, ARL4A, ARMH3, ARRDC2, ARRDC5, ASB1, ASB8, ATP1B3, ATP6V1E2, AUTS2, BANF1, BCAR1, BCL11A, BCL2L15, BRD7, BTRC, C19orf18, C1orf87, C20orf96, C6orf163, C8B, C9orf152, CAAP1, CACUL1, CALHM2, CALM3, CAPZB, CARS1, CATSPER1, CATSPER2, CATSPERB, CBFA2T2, CBX6, CCDC102A, CCDC122, CCDC6, CCL25, CCRL2, CD274, CD36, CD9, CDC42BPB, CDCA7L, CDIPT, CDO1, CEP170, CEPT1, CETP, CFAP161, CFL2, CHGB, CIAO3, CINP, CIRSR, CIZ1, CLASP2, CLCN2, CLDN5, CLEC18A, CLK4, CLN5, CLOCK, CLTB, CMIP, CMTM4, COBL, COBLL1, COL6A2, COLGALT2, COMMD6, COX15, CPED1, CRHR2, CRYL1, CSF1R, CTSW, CUEDC2, CWF19L2, CYRIB, DENND2D, DGAT2, DGLUCY, DHRS13, DIS3, DMPK, DMWD, DNAJC1, DNAJC30, DPEP3, DPY19L1, DPYSL4, DTNB, DTX3, DVL3, EBF1, EBPL, ECRG4, EDN3, EFEMP2, EFR3A, EHBP1, EIF2B4, EIF3K, EIF5A2, ELMO1, ELOVL7, EMP1, ERAP2, ERCC3, ERCC5, EVA1C, EXOSC6, EYA3, F2RL2, F5, FAF2, FAM110A, FAM168A, FAM222B, FARP1, FBXL15, FBXO30, FBXW8, FCER1A, FERRY3, FGD4, FGD6, FIRRM, FKTN, FOXO1, FUZ, GAB1, GAPT, GARRE1, GIMAP2, GINM1, GNS, GPER1, GPNMB, GPR65, GSDME, GUF1, H1-7, HAUS8, HBM, HDGFL3, HERPUD2, HIC1, HOOK1, HPCAL1, HRK, HSD17B13, HSF2, HSPA14, HTR6, HYLS1, ICAM5, IFT57, IL18R1, IL18RAP, IL33R, INO80C, INTS5, INTS8, INVS, IQGAP1, IREB2, IRF6, ITGA2, ITPRIP, JADE2, KAT5, KCNJ15, KCNK17, KCNK7, KIF1C, KIF20B, KL, KLF6, KPNA3, KREMEN1, KRTCAP3, KTI12, L3MBTL2, LAMA2, LAT2, LCMT2, LEPROT, LHFPL2, LIG1, LIN7A, LOC124906010, LRGUK, LRIG1, LRP10, LRRC46, LRRC58, LRRFIP1, LYRM4, MAP2K1, MAPDA, MAPKAP1, MARS1, MCEE, MCM8, MED27, METTL16, METTL18, MFF, MFGE8, MINAR1, MMP24, MMP24OS, MMRN1, MORN3, MRPL36, MRPL49, MRPL55, MRPS15, MTIF2, MTMR10, MTMR3, MTR, MUS81, MYO3B, MYO9A, MYOM2, NAB1, NAMPT, NDE1, NDUFA12, NDUFS8, NEMP2, NFAT5, NFYC, NHLRC2, NIPSNAP3A, NKX3-1, NLE1, NOP53, NPHP3, NPIPA5, NR1D2, NR1I2, NRBP1, NRCAM, NSL1, NT5C2, NT5DC1, NT5M, NTNG2, NUDT16L1, NUDT2, NUP42, NUP43, OCIAD1, ODAD1, ODF2, OPN1SW, ORC5, OSBPL3, OSBPL7, OSGEP, P3H3, PACS1, PAIP2B, PANK1, PAQR8, PARD6G, PARK7, PARVG, PBX1, PBXIP1, PCNP, PDE8A, PEPD, PF4V1, PHYH, PI3, PIGF, PIK3CG, PIK3IP1, PIP4K2C, PLCH1, PLD6, PLEKHA1, PLEKHA8, PLEKHB1, PLSCR3, POLL, POLR3G, POMT2, PPM1G, PPP1CB, PRCP, PRICKLE1, PROCA1, PSMD2, PTCH1, PTTG1, RAB34, RAB8B, RAD23B, RAD51D, RANBP17, RAP2A, RBM44, REEP5, RELT, RGS10, RHOU, RIC8A, RIGI, RIMBP2, RIOK3, RNF138, RNF182, RNF185, RNF187, RNFT2, ROCK1, RPA1, RPA2, RPAP1, RPL31, RPL36, RPS6KA4, RREB1, SCCPDH, SCN9A, SEC11C, SEC14L3, SECISBP2, SERINC1, SFI1, SFR1, SFRP1, SH3GLB1, SHPK, SIPA1, SIX5, SKAP1, SLC16A6, SLC19A2, SLC22A5, SLC25A28, SLC25A36, SLC37A1, SLC40A1, SLC43A2, SLC60A2, SLPI, SMARCB1, SMIM8, SMPDL3B, SNAP23, SNAP47, SNRNP40, SNX29, SPATA18, SPATS2L, SRRD, STARD5, STK32C, STN1, STOML1, STX17, STX7, STX8, SYDE1, SYTL3, TASOR, TATDN3, TBKBP1, TCAIM, TENT4B, TFAM, TFDP2, TFIP11, THBS4, THEMIS, TIGD6, TIMD4, TIMP2, TLCD3A, TM7SF2, TMEM106B, TMEM143, TMEM165, TMEM167B, TMEM245, TMEM258, TMEM9B, TNFRSF10D, TNFRSF13C, TNFSF12, TNFSF13B, TNPO2, TOGARAM2, TP53INP1, TPBG, TPM1, TRAK1, TRAPPC12, TRIAP1, TRIM11, TRIM32, TRIM47, TRIM65, TRIM7, TRIP4, TRNT1, TSHZ2, TSLIG2, TSNARE1, TSPAN14, TSPAN17, TTC16, TTC21A, TUBGCP3, TULP4, UBE2H, UBE2L3, UBE3B, UBR3, UFL1, URGCP, USP35, USP38, USP47, USP8, VKORC1L1, VMAC, WBP2NL, WBP4, WDR45B, WDR5B, WDR90, WIPF1, WWC1, YOD1, YWHAH, ZBTB24, ZBTB25, ZC3H12D, ZFP37, ZFP82, ZG16B, ZGLP1, ZNF106, ZNF225, ZNF287, ZNF302, ZNF333, ZNF354A, ZNF441, ZNF445, ZNF524, ZNF606, ZNF622, ZNF641, ZNF668, ZNF675, ZNF726, ZNF816, ZNF827, ZNF839, ZNF91

Column: 12035_2024_4336_MOESM1_ESM.xlsx-S16-Unnamed_2
Genes (501): ABCG2, ACP2, ACSS3, ACTMAP, ACTN4, ACTR1B, ADAMTS13, ADAMTS2, ADGRF3, ADGRG1, ADGRG6, ADH5, ADPGK, ADRB1, AK3, AK5, AKAP7, ALCAM, ALDH1A1, ALDOC, ANAPC4, ANKK1, ANKRD36, ANXA1, AP1G1, AP2M1, AP4B1, APBB2, APIP, ARF1, ARHGAP1, ARL6IP6, ARRDC2, ASAP1, ASB1, ASB14, ASB8, ASPDH, ATP1B3, ATP6V1E2, AUH, AUTS2, BANK1, BCAR1, BCAS4, BCAT1, BCL11A, BCL9, BIN2, BRD1, BRD7, BTRC, C19orf18, C21orf58, C8B, CA4, CAAP1, CACUL1, CALHM2, CALM3, CAPN12, CAPZB, CARS1, CATSPER2, CATSPERB, CCDC122, CCDC6, CCL25, CCR9, CD274, CD36, CDCA7L, CDK5R1, CEP120, CEP57, CEPT1, CERS3, CETP, CFAP161, CFAP92, CFL2, CILP, CIRSR, CLASP2, CLDN5, CLEC18A, CLIC4, CLK4, CLN5, CLOCK, CLTB, COBL, COBLL1, COG8, COMMD8, CORIN, CPED1, CREB3L2, CRHR2, CROCC2, CRYL1, CSF1R, CTSW, CUEDC2, CWF19L2, CYRIB, CYSLTR2, DCK, DDIAS, DDIT4L, DDX60L, DENND2D, DEPP1, DGAT2, DHRS13, DIS3L2, DNAJA4, DNAJC1, DNAJC13, DNAJC30, DOCK7, DPY19L1, DSCC1, DVL3, EBF1, ECRG4, EIF2B4, EIF2S1, EIF3K, ELAPOR1, EMP1, EPAS1, EPHA1, ERCC5, ERP27, ERP44, ERV3-1, EVA1C, EXOSC6, EYA3, FABP2, FADS2, FAF2, FAM110A, FAM168A, FAM171A1, FARP1, FARS2, FBXL15, FBXO21, FBXO30, FBXW8, FCER1A, FCGRT, FERRY3, FGD6, FHIP1B, FIRRM, FKTN, FLCN, FOXO1, FOXRED2, FPGS, FRMD4B, FSCN1, FUZ, GAB1, GAPVD1, GIMAP2, GNA12, GPBP1, GPD1L, GPER1, GPNMB, GPR160, GRHPR, GSTO2, H1-7, H6PD, HAUS8, HIVEP2, HNRNPUL1, HOOK1, HPCAL1, HRK, HSD17B13, HSF2, HSPA14, HTR6, HYAL3, HYLS1, ICAM5, IFIT1, IFIT3, IFT70A, IL10RA, IL17RC, IL18R1, IL18RAP, IL33R, ING3, INO80C, INVS, IREB2, IRF2BPL, ITGA2, IWS1, JADE2, JAGN1, JAKMIP2, JDP2, JKAMP, JMJD4, KCNK17, KCNK7, KL, KLF4, KLHL9, KMO, KREMEN1, KRTCAP3, KTI12, L3MBTL2, LACTB, LAMA2, LDB1, LGALS8, LHFPL2, LIN7A, LIPN, LOC124906010, LPAR1, LRFN1, LRIG1, LRP10, LRRC56, LRRC58, LYRM2, LYRM4, MAN1A2, MAPKAP1, MARS1, MCEE, MCM8, MEA1, MED27, MEGF9, METAP1D, METTL18, MFGE8, MFSD11, MGP, MIOS, MISO1, MORC3, MRPL55, MTIF2, MTMR3, MYO3B, NDE1, NDUFA12, NDUFS4, NEMP2, NFAT5, NFRKB, NFXL1, NHLRC2, NIPSNAP3A, NKX3-1, NLE1, NMT2, NR4A2, NRBP1, NRG1, NT5C2, NT5M, NTNG2, NUDT16L1, NUDT2, NUDT21, NUP37, NUP42, NUP93, ORC3, ORC5, ORM1, ORM2, OSBPL3, OSGEP, OSGIN1, PANK1, PARK7, PBX1, PDF, PECR, PGM2, PHYH, PI3, PIGF, PIGM, PIK3CG, PIK3IP1, PKIG, PLCB3, PLCH1, PLD6, PLEKHA1, PLEKHB1, PLIN3, PLSCR3, PM20D2, POFUT2, POLL, POLR1E, POLR3G, PPM1G, PPM1L, PRCP, PSMD2, PSMG1, PTGES, PUS3, PWWP2B, PYCR3, PYGL, QTGAL, RAB30, RAB3IP, RAB8B, RABEPK, RAD23B, RAD51D, RANBP17, RANGAP1, RAPGEF3, RBM48, REEP5, RELT, RFXANK, RGS14, RHOT1, RIC8A, RIGI, RIOK3, RIPK4, RNASE2, RNASE3, RNF185, RNF216, RNFT2, RNLS, ROBO1, ROCK1, RPA1, RPA2, RPL31, RPRD1A, RPS6KA4, RREB1, RSPH14, RSPRY1, S1PR3, SCN9A, SDK1, SECISBP2, SERF2, SETDB2, SF3B5, SFI1, SFR1, SFRP1, SH3GLB1, SHKBP1, SIPA1, SIRPG, SIRT4, SKAP1, SLAIN1, SLC16A6, SLC19A2, SLC22A4, SLC22A5, SLC35A1, SLC37A1, SLC43A2, SLC48A1, SLPI, SMARCB1, SMG9, SMPDL3B, SNAP47, SNTB2, SNX29, SPATA18, SPATS2L, SPSB1, STAC, STARD3NL, STARD5, STAU2, STIMATE, STK24, STK32C, STN1, STOML1, STX17, SYNJ2, TAF2, TANGO6, TBKBP1, TC2N, TECPR1, TENT4B, TERF2, TESPA1, TFAM, TFDP2, TFIP11, THBS4, THEMIS, TIGD6, TIMD4, TK2, TLCD3A, TM7SF2, TMEM143, TMEM165, TMEM245, TMEM258, TMEM9B, TNFRSF13C, TNFSF12, TNFSF13B, TNPO3, TNS1, TRAK1, TRAPPC12, TRIAP1, TRIM47, TRIM65, TRIM7, TRNP1, TRNT1, TSC22D1, TSHZ2, TSLIG2, TSNARE1, TSPAN14, TTC16, TUBGCP3, TUBGCP4, TXK, UBE2D1, UBE2H, UBE2L3, UBR3, UCHL1, UFL1, URM1, USP38, USP42, USP47, USP49, VCAM1, VIM, VMAC, VSIR, WASHC3, WBP4, WDR43, WDR5B, WDR90, WIPF1, WNT16, WWC1, WWP2, YIPF4, ZAP70, ZBTB25, ZCCHC14, ZFP30, ZFP37, ZGLP1, ZMYM2, ZNF142, ZNF287, ZNF354A, ZNF441, ZNF445, ZNF547, ZNF606, ZNF618, ZNF622, ZNF641, ZNF668, ZNF675, ZNF726, ZNF827, ZNF875, ZSCAN29, ZYX

Column: 12035_2024_4336_MOESM1_ESM.xlsx-S17-Unnamed_2
Genes (412): AAR2, ABCB4, ABCC5, ACOT2, ACSM1, ACTN1, ACTN3, ADHFE1, AFAP1, AGPAT3, AK9, ALDOB, ALG3, ALKBH3, ANKRD6, AP4M1, AP5B1, APAF1, APIP, ARCN1, ARHGAP18, ARHGEF39, ARID4A, ARL2, ARL4A, ARMC1, ARVCF, ATP6V0B, ATP6V0D1, ATRAID, B2M, BANF1, BATF2, BCAR1, BCL2L15, BIK, BLM, BMP1, BNC2, BRD1, C16orf86, C19orf47, C1GALT1, C1orf87, C2orf42, C4orf33, CAAP1, CAD, CALHM6, CAND1, CAPRIN2, CARD6, CASD1, CATSPER1, CATSPER2, CBX5, CCDC102A, CCDC50, CCDC6, CCDC88A, CCDC88C, CCN2, CD164L2, CD2AP, CD300LD, CD36, CD44, CD47, CD83, CDC26, CDC50A, CDO1, CEP170, CEP295NL, CFAP161, CIITA, CLCN2, CLDN10, CLDN20, CLN6, CMSS1, CMTM4, CNIH1, CNNM2, COBL, COL13A1, CORO1C, COX15, CPT1C, CPT2, CRCP, CREB3, CRYBB3, CSMD1, CSNK2A1, CTSW, CYP2R1, CYTH1, DAB2, DARS2, DENND5A, DGLUCY, DGUOK, DHPS, DHRS13, DHX33, DIS3, DNAH6, DNAJC3, DTNB, DVL3, DYNC1LI1, DYRK4, E2F4, EBF1, ECH1, EDN3, EFEMP2, EFR3A, EHBP1, EIF2A, ELMO3, EML6, EPHX2, EPSTI1, ERI2, EVPL, FAM110A, FAM131A, FAM20A, FCGR2B, FERMT3, FILIP1L, FIP1L1, FKBP2, FLRT1, FOSB, FPR1, FPR2, FST, FSTL4, GAL3ST4, GARS1, GATC, GBA2, GBP3, GLCE, GNS, GPR65, GPR83, GPX7, GTF2E2, GTF2F2, GTF3A, HBM, HERPUD2, HOOK1, HPS6, HS2ST1, HSF2, HYKK, IDUA, IFFO2, IFT57, INMT, IPO13, ITGB5, JAG1, JARID2, KAT14, KAT5, KCTD7, KIAA1143, KIF21B, KL, KLF6, KNTC1, KYAT3, LAMTOR4, LARP4B, LAT2, LCMT2, LDLRAD4, LHFPL6, LIPN, LOC124903372, LPP, LRGUK, LRR1, LRRFIP1, LYRM7, LYZ, MAFB, MAGI2, MAK, MAP1A, MAP2K6, MAPDA, MAPK8IP3, MBD2, MCMBP, MED11, MERTK, METTL16, MFF, MGAT4A, MGST3, MINAR1, MME, MMRN1, MOXD1, MRE11, MTMR3, MTRR, MUS81, MYL12A, MYO9A, MYOF, NAALADL1, NDUFA12, NDUFC1, NEFH, NELL2, NFE2L3, NIPSNAP3A, NLRP1, NOM1, NPIPB11, NRBP1, NRCAM, NT5C2, NT5DC1, NTSR1, NUDT9, NUP93, OGA, OSGEP, OTUD6B, P3H3, PAQR8, PARD6G, PARVG, PBXIP1, PDXK, PF4, PFN2, PGAP2, PHACTR4, PHF23, PHYHD1, PLA2G4C, PLEKHA1, PLEKHA8, PLEKHF2, PMF1, POLA2, POMZP3, POU2AF1, PPFIBP2, PPM1N, PPP1R14B, PPP2R5A, PPP2R5D, PRDX2, PRDX5, PRDX6, PREP, PRICKLE1, PRIM1, PRPF4, PSMD1, PSMD9, PTPN2, PTPRS, QPRT, RAB2B, RAB3IP, RAMAC, RANBP17, RAP1A, RASGRP1, RASSF4, RBM44, RELA, RELT, RGPD8, RHOU, RIMBP2, RIPOR1, RNASE3, RNF130, RNF141, RNF182, RNF187, RPL28, RPL36AL, RPL39L, RPS27L, RRAGD, RSBN1, SACK1H, SAMHD1, SCCPDH, SDCCAG8, SEC11C, SECISBP2, SEL1L, SEMA4D, SERINC1, SFXN1, SH3TC2, SKAP2, SLC18B1, SLC19A2, SLC22A4, SLC22A5, SLC25A28, SLC29A4, SLC31A1, SLC35F3, SLC37A1, SLC38A7, SMAP2, SNAP23, SNX29, SP4, SPATA18, SRP9, STAB2, STAM, STARD5, STARD9, STIP1, STK32C, STMN1, STOML1, STON1, STX7, TAL1, TANGO2, TCEANC2, TCF20, TCL1B, TEC, TECTA, TGFBI, THEM6, THEMIS2, TIAM1, TIGD2, TIMM21, TIPIN, TMEM167B, TMEM42, TMEM44, TMEM64, TMPRSS13, TMT1A, TOPORS, TRAF5, TRAPPC14, TRIM32, TRIM7, TSEN2, TSGA10IP, TSPAN17, TTC34, TUSC3, UAP1, UBE4B, UBR1, UFL1, UPK3B, URB1, URGCP, USP14, USP35, VEPH1, VLDLR, VPS13A, VTI1B, VXN, WASHC2A, WDR41, WDR43, WDR48, WLS, WWOX, ZC3H8, ZDHHC1, ZDHHC19, ZFP36L1, ZFP64, ZKSCAN1, ZKSCAN7, ZMAT3, ZNF197, ZNF205, ZNF225, ZNF23, ZNF35, ZNF431, ZNF502, ZNF513, ZNF589, ZNF597, ZNF623, ZNF790, ZNF80, ZP3, ZSCAN29, ZSCAN32

Column: 12035_2024_4336_MOESM1_ESM.xlsx-S18-Unnamed_2
Genes (459): AACS, AANAT, AARS1, ABHD18, ABI1, ACAT1, ADAM10, ADAMTSL4, ADAT1, ADCY10, ADD3, ADH5, ADNP, ADORA3, AHI1, AKR1E2, AKT2, ALCAM, ALDH1A1, ALG5, ALOX15, AMIGO1, ANKRD11, ANKRD33B, ANKRD35, ANKUB1, ANXA1, AP1S1, APAF1, APIP, APOBEC3C, ARF3, ARID4A, ARRB2, ASCC3, ASCL2, ATM, ATP13A1, ATP5F1C, ATP6V1C1, ATPSCKMT, ATXN7L3, B3GALT6, BANF1, BAZ2A, BCAS3, BCAT1, BIVM, BLZF1, BTLA, BTN3A2, C19orf47, C1orf115, C4BPA, CA2, CACNA1D, CAMKMT, CANT1, CAPN1, CASZ1, CC2D1B, CCDC127, CCDC13, CCDC77, CCM2, CCP110, CCR2, CD83, CDC42, CDK2AP1, CENATAC, CETN3, CETP, CFL2, CHMP4B, CHPT1, CIPC, CKAP2, CLN8, CLPTM1L, CMPK1, CMPK2, COG2, COG5, COL4A2, COPB1, COPS6, COQ8B, CR1L, CREM, CRYGS, CSNK1E, CST7, CTTNBP2, CYB5B, CYYR1, DAB1, DAZAP2, DBH, DBI, DDT, DDX1, DDX59, DGKG, DHRS1, DLX4, DMTF1, DNASE2, DRAM1, DRC10, DTD1, DYNLRB1, EEPD1, EFEMP2, EGLN2, EIF2AK3, ELP3, EMC8, ENO1, EPM2A, EPOR, ERAP1, ERGIC2, ERRFI1, ESPNL, EXOSC8, EXPH5, F2R, F2RL1, FAABTP, FAAP20, FAAP24, FABP3, FABP6, FADS2, FAM107B, FAM114A1, FAM153A, FAM174A, FAM209B, FAM221A, FAM43A, FAM53A, FANCE, FBXO27, FBXW7, FIG4, FKBP11, FMN1, FNBP4, FOXO6, FOXP4, FSIP1, FTH1, FZD3, GABARAPL2, GALM, GALNT11, GEMIN6, GET4, GIN1, GLRX3, GLRX5, GNAI3, GNG5, GPATCH1, GPR160, GPX3, GRIN3A, GSS, GSTM4, GTF2E2, H2AC6, H2AZ2, H2BC4, HACD1, HAGH, HECW2, HIF1AN, HIGD1B, HINT1, HNRNPLL, HSD17B11, ICOS, IDI1, IER5, IFI27, IFIT1, IFIT3, IFIT5, IFT140, IFT57, IMMP2L, ITCH, ITGB3, JHY, JMJD1C, KATNBL1, KDM5A, KDM8, KLRC1, KLRC3, KPNA3, L3MBTL1, LAMB3, LAPTM4B, LARP1B, LAX1, LCMT2, LHX4, LIN9, LIPC, LMO2, LOXHD1, LRGUK, LRP3, LRRC61, MAK16, MAP1LC3A, MAP3K5, MAP7D1, MAPK8IP3, MARCHF3, MARS2, MAST4, MATN2, MBLAC1, MC1R, MCM7, ME3, MIA2, MIGA2, MINDY2, MMS19, MND1, MPP7, MPPE1, MR1, MRNIP, MRPL37, MS4A3, MSC, MTERF2, MTMR6, MTRFR, MYH7B, NAALAD2, NCKAP1, NCOA3, NDC80, NDST1, NDUFB6, NEDD4, NEK3, NEO1, NFE2L1, NFRKB, NFU1, NKIRAS1, NOAZFP, NOL8, NOP14, NOS1AP, NPAS2, NPEPL1, NR1I2, NRBF2, NSFL1C, NT5C3B, NUAK1, NUBP2, NUDT17, OLIG1, OTUD1, OXTR, P2RX1, PABPC1L, PABPC4, PACS1, PAICS, PAQR4, PAQR5, PBX3, PDF, PF4V1, PFN2, PGBD5, PICALM, PIK3AP1, PKD2, PKD2L2, PKP3, PLAU, PLCL1, PLD3, PLEKHF2, PLGLB1, PMF1, PNLDC1, POFUT3, POFUT4, POGZ, POLM, POMGNT2, POR, PPFIA4, PPFIBP1, PPP1R3B, PPP6C, PRDX6, PRICKLE1, PRIM1, PRSS35, PRXL2C, PSMC5, PSMD5, PTDSS2, PTGDR, PTGER4, PTGES3, PTGFR, PTGR2, PTPMT1, RAB29, RAB4B, RABAC1, RALBP1, RAP2A, RASGRF1, RBM19, REEP3, RETSAT, RHBDD2, RHPN2, RIN2, RNF10, RNF13, RNF19B, RNF217, ROPN1L, RPGRIP1, RPL32, RPRD1A, RPS15, RSPH10B, RTP4, RUFY4, SAXO5, SDF4, SDS, SDSL, SEC31B, SEMA3C, SEMA4D, SEMA4F, SERPINB9, SFXN5, SGCB, SGF29, SIRPD, SIRT1, SLC12A3, SLC19A2, SLC25A25, SLC25A3, SLC29A3, SLC2A1, SLC33A1, SLC35D4, SLC4A1AP, SLC5A3, SLU7, SNTB2, SOAT2, SOX6, SPAG8, SPARC, SPATA1, SPINT1, SPNS1, SSH2, ST8SIA4, STARD10, STXBP4, SULT1A2, SUPT20H, SUPT7L, SWI5, SYCP2L, SYCP3, TBC1D14, TBC1D31, TBC1D9, TECTA, TFCP2, TIPIN, TLCD4, TLE1, TLK1, TLNRD1, TMA7B, TMC5, TMEM120A, TMEM143, TMEM144, TMEM150A, TMEM204, TMEM231, TMEM236, TMEM243, TMEM258, TNFRSF1A, TNFRSF4, TNIP1, TNKS, TP53RK, TPM2, TRAF3IP3, TRIM22, TSNARE1, TSPAN10, TSPAN33, TSPYL1, TSPYL4, TSPYL5, TUSC3, TUT4, UBA3, UBA6, UBE2F, UGDH, USP8, WAC, WASHC4, WDR35, WDR88, WNT10B, WRN, XRCC3, XXYLT1, YWHAB, ZBTB14, ZC3H18, ZCCHC2, ZFAND5, ZFP1, ZFP90, ZKSCAN4, ZMAT3, ZNF100, ZNF175, ZNF300, ZNF430, ZNF469, ZNF484, ZNF616, ZNF721, ZNF726, ZNF91

Column: 12035_2024_4336_MOESM1_ESM.xlsx-S19-Unnamed_2
Genes (428): AACS, AANAT, AARS1, AASDHPPT, ABCC5, ABI1, ACAT1, ACOX3, ACSM1, ADAMTSL4, ADCY10, ADCY3, ADD3, ADIRF, ADORA3, AGA, AGK, AGPS, AHCYL1, ALAD, ALDH1A1, ALG8, ALOX15, ANK3, ANKRD11, ANKRD33B, ANKUB1, ANXA1, AP1S1, APLP2, ARID4A, ARL16, ARRB2, ASCC3, ASCL2, ATP1B2, ATP1B3, ATP5F1C, ATP7B, ATXN1L, ATXN7L3, BAX, BAZ2A, BBOF1, BIVM, BLOC1S5, BTF3, BTG3, C21orf91, C2CD5, CAVIN1, CCDC127, CCDC144A, CCDC88B, CCNB1IP1, CCR2, CD1D, CD72, CDC23, CDK18, CDK2AP1, CEBPA, CENATAC, CENPP, CEP95, CERS6, CETP, CHMP4B, CHRNA5, CIPC, CMPK2, CNOT4, CNPY4, CNTNAP1, COA4, COQ6, CTDNEP1, CXCL5, CXCL9, CYP2D6, CYYR1, DAB1, DAGLB, DAZAP2, DCBLD1, DDT, DDX59, DENND11, DET1, DGCR6, DLEC1, DMTF1, DNAJC27, DST, DTD1, DYNLRB1, ECHDC2, ECRG4, EIF4E2, EIF4EBP2, ELOVL7, EML4, ENPP3, EPB41L4A, EPHX1, ERAP1, ESPNL, ETAA1, ETFA, EYA3, EZH1, F2R, FAAP24, FADS3, FAM161B, FAM53A, FAM89B, FANCE, FASTKD4, FBXO3, FBXO33, FBXW7, FECH, FGD3, FKBP15, FLCN, FLYWCH2, FOXP4, FTH1, FUCA1, GALM, GALNT3, GCHFR, GCLM, GEMIN2, GLI4, GLOD4, GLRX5, GNAI3, GNAT2, GOLGA8K, GPCPD1, GPI, GPR137, GPR141, GPR160, GPX3, GRAMD1B, GRN, GSS, GSTM4, H2AC6, H2BC4, HBQ1, HECW2, HIF1AN, HIGD1B, HK3, HP1BP3, HPS1, HRAS, HSD17B11, HYKK, ICE2, IDI1, IER5, IFI27, IFIT1, IFIT3, IFT25, IGSF10, IL1RN, IMMP2L, INO80C, ITGB3, JAG1, JMJD1C, KARS1, KAZN, KCNA6, KCNAB2, KIAA0753, KIF11, KIF1B, KLF3, KLF4, LARP1B, LCN8, LDLRAD4, LDLRAP1, LEFTY1, LILRB4, LIN54, LOC124904411, LRCH4, LRRCC1, LY9, LZTS2, MACROH2A1, MAP1LC3A, MAP7D1, MARCHF5, MAST4, MAU2, MBD2, ME3, MIA2, MIF, MMS19, MND1, MPPE1, MR1, MRNIP, MRPL33, MRPL34, MS4A3, MSANTD4, MSC, MTERF2, MTMR6, MTRFR, MTRR, MX2, NCKAP1, NDST1, NDUFB8, NEDD4, NFATC2IP, NFE2L1, NFIL3, NFRKB, NIP7, NLRC3, NOL8, NPHP4, NR1I2, NRBF2, NRIP1, NSFL1C, NT5M, NUAK1, NUB1, NUDT2, NUDT6, NUP54, OCIAD1, ODF2L, OLFML2B, OLIG1, ORC5, OSBPL3, OTUD1, OXTR, PACRGL, PACS1, PAG1, PAQR4, PARP2, PDF, PDHX, PEPD, PF4V1, PHOSPHO1, PIK3AP1, PITPNM3, PKD2, PKD2L2, PKP3, PLCD1, PLD6, PLGLB1, PNLDC1, POLE3, POLR1F, POMGNT2, PPP1R3B, PPP3CC, PRICKLE1, PRIM1, PROSER1, PRRC1, PSD4, PTGER4, PTGES3, PTGR2, PTPN12, PTPRE, PTPRF, PYROXD2, QSOX1, RAB11A, RAB29, RABAC1, RAD21, RAF1, RALBP1, RALGPS1, RAP2A, RARS2, RASGEF1B, RBFOX2, RCN2, REEP3, RETSAT, RFC4, RGS3, RHOB, RHOBTB1, RHOT2, RIBC2, RIN2, RNASEK, RNF13, RNF19B, RNF217, ROPN1L, RTN1, RTP4, RUSC2, SBNO1, SCAF11, SCAF4, SCARA5, SCP2, SDHA, SEC11C, SEMA4D, SERGEF, SERPINB9, SGCB, SGMS1, SHLD1, SIAH3, SLC12A3, SLC25A3, SLC29A3, SLC2A1, SLC5A3, SMARCAD1, SNTB2, SPAG8, SPARC, SPATA1, SRGN, SSH2, STAM2, STARD10, STAT3, SUPT7L, SWI5, SYCP2, SYNGR2, TAF7, TAFA2, TBC1D14, TBC1D32, TBC1D9, TBCA, TDRD12, TENT4A, TFEC, TGFBR1, TIAM2, TLCD3A, TLE1, TMEM143, TMEM144, TMEM150A, TMEM231, TMEM243, TMEM258, TMEM45B, TMEM60, TMIGD3, TMOD1, TNIP1, TOMM34, TP53RK, TRAPPC14, TRAPPC3, TRIB3, TRIM22, TRPT1, TSPAN10, TSPYL5, TTC5, TUBG2, TULP4, UBA6, UBE2F, UFSP1, USP15, USP35, USP39, USP6, UTP4, VAC14, VILL, VPS37B, VWA7, WAC, WARS2, WASHC4, WBP2, WDR11, WDR37, WRN, WWP2, XKR9, YWHAB, ZBTB14, ZC3H12C, ZC3HAV1L, ZFAND5, ZFP90, ZFYVE1, ZMAT3, ZMYM4, ZNF100, ZNF175, ZNF23, ZNF484, ZNF616, ZNF710, ZNF721, ZNF783, ZXDC, ZYX

Column: 12035_2024_4336_MOESM1_ESM.xlsx-S20-Unnamed_2
Genes (465): AAR2, AASDH, ABCG2, ABHD12, ABHD13, ACAT1, ADAMTSL4, ADAT1, ADH5, ADORA3, AFF3, AFF4, AFTPH, AHI1, AIDA, AIF1L, AK9, AKR1E2, AKT2, ALCAM, ALG5, ALKBH8, ANK1, ANKK1, ANKRD27, ANKRD35, ANKRD61, ANKUB1, ANXA6, APAF1, APOBEC3C, APOBR, ARF3, ARHGEF18, ARNT, ATF7IP, ATF7IP2, ATM, ATP13A3, ATP5MC3, ATP6V1C1, ATXN7L3, AVL9, B3GALT6, BANF1, BCAS3, BCAT1, BDP1, BLZF1, BMAL1, BROX, BTLA, BTN3A2, C19orf47, C1orf115, C1orf162, C3orf62, C4BPA, C4BPB, CACNA1D, CAMK1, CAMKMT, CARS2, CASZ1, CCDC13, CCDC77, CCM2, CCNK, CCP110, CCR3, CD209, CD53, CD83, CDC42, CENATAC, CETN3, CETP, CFL2, CHPT1, CKAP2, CLDN23, CLEC1B, CLEC4G, CLN8, CLPTM1L, CNTNAP2, COG5, COPB1, COPS6, COQ8B, CPEB3, CR1L, CREM, CRISP2, CRYGS, CSRNP2, CST7, CTSC, CTTNBP2, CXCR6, CYB5D2, DAP3, DBH, DBI, DCAF13, DDT, DHRS1, DHRS12, DIPK2A, DLX4, DNAH1, DRAM1, DRC10, DYNLRB1, DYNLT1, DYSF, EEPD1, EFEMP2, EFTUD2, EGLN2, EIF2AK1, ELL2, EMC8, ENO1, ENO4, ENSA, EPM2A, EPSTI1, ERFE, ERGIC1, ERGIC2, ERH, EXOG, EXOSC8, EXPH5, EZH2, F2R, F2RL1, FAAP24, FADS3, FAIM, FAM107B, FAM114A1, FAM153A, FAM209B, FAM221A, FAM3B, FAM43A, FANCF, FASTK, FASTKD3, FBXO27, FBXW2, FERMT2, FKBP2, FLNB, FLYWCH2, FMN1, FOXO6, FOXP4, FSIP1, FTH1, FYB1, GALNT10, GALNT11, GDE1, GEMIN2, GEMIN6, GET4, GGPS1, GIN1, GLDC, GLRX3, GPATCH1, GPR141, GPX3, GREP1, GRK4, GTF2E2, H2BC5, HACD1, HAGH, HIF1AN, HILPDA, HIVEP1, HMGCR, HNRNPLL, HS3ST3A1, ICMT, IFIT1, IFIT3, IFIT5, IGFBP4, IL1RAP, INMT, IRF6, ITCH, ITGB3, JHY, JMJD1C, KCNH3, KCTD21, KDM5A, KDM8, KNOP1, KRIT1, L3MBTL1, LAX1, LGALS8, LHX4, LIAS, LIN9, LLGL2, LMAN1, LMNB1, LMO2, LNX1, LOXHD1, LRP3, LRRC32, LRRC61, LRRN3, LSG1, LYG1, MAK16, MAP3K1, MAP3K5, MAP4, MAP7D1, MAPK13, MAPK14, MAPK8IP3, MAPK9, MARCHF3, MARCO, MARK3, MAST4, MBLAC1, ME3, MED20, MEGF9, METTL5, MIF, MIGA2, MLLT3, MPC1, MPP7, MRPL33, MRPL37, MRPL39, MRPS15, MS4A3, MTDH, MTMR9, MVB12B, MYC, NAALAD2, NAV2, NDST1, NDUFB6, NDUFC2, NEFM, NEK3, NKIRAS1, NLRX1, NOAZFP, NOP14, NOS1AP, NPAS2, NPEPL1, NRBF2, NSMCE1, NT5C2, NT5C3B, NUAK1, NUDT17, NUMB, OGG1, OSBPL9, OVGP1, P2RY11, PABPC1L, PABPC4, PAICS, PALS2, PAPLN, PAQR5, PAQR7, PCMTD1, PCP2, PDIA4, PES1, PGAM1, PGBD5, PHYHD1, PICALM, PKD2L2, PLAU, PLD3, PLEKHF2, PLXNA2, PNKD, POFUT3, POFUT4, POGZ, POLR3E, POMGNT2, PPFIA4, PPFIBP1, PRDM4, PRICKLE1, PRKCI, PRP4K, PRPH2, PRSS35, PRXL2C, PSEN1, PSMB4, PSMD5, PTBP2, PTGER4, PTGFR, PVR, PWP1, PXDNL, PXYLP1, PYGB, QSER1, RAB10, RAB3GAP2, RAB4B, RAD54B, RASD1, RASGRF1, RBM25, RBM34, RELT, RGS6, RHPN2, RIOK3, RITA1, RNF10, RNF123, RNF13, RNF187, ROCK2, RPGRIP1, RPL32, RSPH10B, RTP4, RUVBL1, RWDD2A, SAXO5, SDE2, SDF4, SDS, SDSL, SEC31B, SEMA4D, SFXN5, SGCB, SGF29, SH3GLB1, SH3PXD2A, SHTN1, SIN3B, SIPA1, SIRPB2, SIRPD, SIRT1, SLC12A3, SLC22A23, SLC25A32, SLC2A1, SLC33A1, SLC35D4, SLC35E4, SLC37A2, SLC39A9, SLC5A3, SLC9A9, SLFN13, SMIM5, SNF8, SNN, SNRPA, SOAT2, SPAG8, SPARC, SPATA1, SPINK8, SPNS1, SPRYD3, SSR1, STXBP4, SULT1A2, SUPT20H, SUPT7L, SYCP2L, SYCP3, SYNJ2, SYNM, TAB2, TAF1C, TBC1D31, TCAIM, TCN2, TECTA, TELO2, TFCP2, THEM6, TIPIN, TLCD4, TLNRD1, TLR1, TLR10, TMC5, TMEM204, TMEM236, TMPRSS3, TNFAIP2, TNFRSF1A, TNFRSF4, TNFSF10, TNIP1, TNKS, TRIM11, TRIM14, TRMT44, TSPYL1, TSPYL4, TSPYL5, TUSC1, UBASH3A, UBE2E3, UGDH, USP10, USP45, USP49, UTP23, VEPH1, VPS36, VWA8, WASHC2A, WDR88, WNK2, WNT10B, WNT5B, WRN, XAB2, XRCC3, XXYLT1, YWHAB, ZC3H18, ZC3H7A, ZCCHC17, ZFP1, ZKSCAN4, ZMAT3, ZNF184, ZNF215, ZNF254, ZNF589, ZNF737, ZNF91

Column: 12035_2024_4336_MOESM1_ESM.xlsx-S21-Unnamed_2
Genes (26): ADORA3, BCAR1, BCL11A, CALHM2, CCDC122, FAM114A1, FAM221A, FBXW7, HSF2, IMMP2L, JADE2, KL, KTI12, MTMR3, NDUFA12, NT5C2, PTGES3, RELT, SLC22A4, SPARC, TMEM143, TMEM258, TNFSF12, TNIP1, UFL1, WRN

Column: 12035_2024_4336_MOESM1_ESM.xlsx-S25-Unnamed_0
Genes (6): ADORA3, KL, RELT, SLC22A4, SPARC, TNFSF12
